Gene lists read by software from the paper's tables and supplementary files (Rummagene). Names were converted to human gene symbols, whatever the organism studied; row order is not kept.

Genes (12): ANXA10 CYP2C9 HMMR KIF20A LAPTM4B LCAT LECT2 MAGEA6 RDH16 SPP1 TPX2 TTK
Column: 12859_2024_Article_5932.nxml-Table_2-Gene

Genes (34): ANXA10 BMI1 CCDC134 CCR3 CHGA CSE1L CSTB CYP2C9 DAGLA DNAAF8 EPO GYS2 HMMR IFT56 INPP5B KIF20A LAPTM4B LCAT LECT2 MAGEA6 MAPK7 MMP10 MTHFR NR0B1 PON1 RCBTB2 RDH16 S100A9 SEMA4F SLC41A3 SPP1 TPX2 TTK YBX1
Column: 12859_2024_5932_MOESM5_ESM.xlsx-Sheet1-Supplemental_Table_S4_LOCC_scores_and_AUC_ROC_rankings_for_prognostic_gene_signatures

Paper: PMC11438210
